Paper: PMC10872860
Source: Rummagene, which extracts columns of genes from supplementary tables. Genes are given as human symbols even where the study used another organism, and not in the table's order.

Column: v319.xml-Table_1-Case
Genes (12): CA2 C2 C3 C5 CA4 C4A CA3 CA1 CA5A FLNA PPP3CA PPP3CC
